Paper: PMC4994046
Source: Rummagene, which extracts columns of genes from supplementary tables. Genes are given as human symbols even where the study used another organism, and not in the table's order.

Column: srep31763-s4.xls-77deg-Unnamed_3
Caption: Supplementary Table S3
Genes (65): STT3A TALDO1 UGCG LPL ADA PFKL GLDC INPP5J PHOSPHO1 HMGCS1 CYB5R2 ETNK2 PGD ACACA ASNS ELOVL2 RORC IDO2 AOC1 FDFT1 FASN CD82 CYP51A1 C6 PDHX PGK1 CCNG2 ATN1 KDSR DBH PTGDS LPIN2 GALM KYNU CHKA TDO2 ACSBG2 TNFSF10 SCD ISYNA1 LDHA HSD17B12 ENPP6 SPHK1 PSPH GFPT1 DGAT2 E2F1 PIKFYVE GPAM SMOX GATM LPIN1 NSDHL GADD45A IDH1 ELOVL6 CYP7A1 GADD45B LDHB CYP1A1 JUN CS ODC1 FLT1

Column: srep31763-s4.xls-77deg-Unnamed_14
Caption: Supplementary Table S3
Genes (84): ENPP2 CD8B PGM3 HSD17B12 ALAS1 CYP7A1 PRKAR2B E2F1 G6PC3 JUN ENPP6 MCM5 CCNA2 TGFB3 IDO2 ACOX1 RRM2 DDO LDHB PIP4K2A ACADSB SUCLA2 GPT2 BUB1 B4GALT6 PSPH ECI2 PTTG1 LPL IL4I1 CDC6 TDO2 CDKN2B CDC20 CAT KDSR MDH2 CD8A TNFRSF13B ACOD1 SMPD3 ANGPT1 MAD2L1 MCM3 ALDH7A1 PCNA PLK1 HSD17B2 UGP2 ELOVL7 NCAPH ELOVL2 BDH1 CDKN1B ASNS TTK DBH TNFSF10 GADD45A CCNB3 C5 CCNB2 RORC DGAT2 KYNU SMC4 RGN HPD CCL20 IDH3A ATN1 CKS1B ALDH18A1 GBE1 AMDHD1 GLUL CDK1 STT3A DMGDH PCK2 ESPL1 CYP1A1 MCM4 ISYNA1

Column: srep31763-s4.xls-77deg-Unnamed_25
Caption: Supplementary Table S3
Genes (189): ALDH6A1 CS AGPAT3 ELOVL7 CH25H PCK2 RRM2 MDH2 NCAPH TGFB2 ACTN1 IL4I1 HSD17B12 IDH3A SUCLA2 CDKN2B CYP2D6 PCYT1A ACAA1 HMGCL ALAS1 PRKAR2B AMY2A ELOVL2 TALDO1 CCNG2 CYP1A1 TEK NANS RORC BUB1B ECI2 GYS2 IDH1 ACADSB DCXR PAH ISYNA1 ACOD1 CD80 DMGDH ODC1 ORC5 B4GALT2 PLOD1 CYP7B1 HMGCS1 CPT1A CAT ATP6V0D2 SHMT1 MCM5 ENPP3 CCL20 LPGAT1 CYP1B1 PIKFYVE E2F1 LPL FLT1 CCNB3 ATN1 AMDHD1 MCM3 AOC1 G6PC2 CDKN1B MAF YWHAH MTR ETNPPL CASP3 SELENOI HAO2 CCNA2 UAP1 PLA2G12A GADD45A HK2 TDO2 CDC6 CCNB2 PIP4K2A CCL4 HSD17B2 ELOVL5 CRYL1 C6 IL18 AR ENPP6 GLUL UGCG PHGDH PFKM JUN BDH1 CKB CYP7A1 PPAT C1S LPIN2 CDC20 C8A CDO1 ATP6V0C CCND1 PGD ACER3 PKM CD3E KDSR SCD GNPNAT1 AGXT2 PRPS2 CYP2U1 C8B TTK SYNJ2 COP1 TGFB3 LPIN1 SORD PGM3 SARDH HYI SMPD3 MCM6 CD82 ACOT7 SMC4 CTSK ADSL PLK1 C5 ACSBG2 CKS1B ACSL1 THBS1 ACSM3 CDK1 B4GALT6 ENPP2 TNFSF10 ESPL1 GADD45B AGL IGF1 DDC HAO1 AUH SKP1 PTTG1 DDO HKDC1 MDM4 MCM4 PSPH STT3A C8G SGPL1 HSD3B2 IDO2 CD8B PGK1 HPD IGFBP3 IL2RG MCCC1 MGLL P4HA2 MDH1 MAD2L1 BUB1 HOGA1 DBH PGR GBE1 GLYCTK KMO KYNU FAH INPP5B MINPP1 RGN HAL DGAT2 LDHB

Column: srep31763-s3.xls-differentially_expressed_genes-Unnamed_7
Caption: Supplementary Table S2
Genes (378): TENT5A VGLL3 TALDO1 ITGA8 PPP1R3B CHKA DUSP23 MAEL PCSK6 CD34 ARHGAP24 FRMD1 CYB5R2 ENC1 TCP11L2 ADORA2B HELLS MTMR2 MIGA2 TRANK1 PLIN2 ADH6 SCGN C6 TMEM45A CAMKV SMAD1 SLC2A13 ACACA ANGEL1 TLL2 TDO2 MC5R MX1 FDFT1 PHKA2 IVNS1ABP NENF SETBP1 TMEM132B ATRN SDC3 FOXF1 TSPAN18 KDSR TFRC AIF1L RAB27A IDH1 THEM5 STC2 DUSP3 F3 BRI3BP MCF2L DNAJA4 NPHP4 TAFA3 HAUS6 RNF2 TRIB2 ITIH3 CCL4 PTP4A3 WARS1 LPL SLC25A25 TMEM132C SGK1 SMPDL3A SOCS2 LPIN2 TIRAP OTUD1 EPCIP CYP51A1 ENTPD3 SNAI1 UGGT2 PRCP PGK1 SULT4A1 PPARG SLC27A5 PLEKHA6 PXYLP1 ODC1 MOGAT1 ACSBG2 TXNRD1 BAMBI CCNG2 SEMA6D DAAM2 INPP5J JUN LONRF3 GLI1 EPAS1 THRSP FZD4 DACT1 NPAS2 CAMK2A ALG12 NKX6-3 GGT5 RORC PPARGC1A ALDH1A1 PDLIM3 RANBP3L ISYNA1 SFRP4 TMEM132A EIF2AK3 MAFA RAB26 TMEM86A ABCG1 FBXO32 SIDT2 MYCL COBL FABP7 CD82 LY6E DLG3 PID1 FLT4 GATM VPS54 PLS1 PRKAR1B VIPR1 GADD45B P2RX2 PIKFYVE LDHA DHRS11 PRR5 CYP8B1 DBI SCD SLC16A7 GART G0S2 HSPA1A CS BMF PER3 TRIM14 SPHK1 BEND3 KCNK13 CEBPB SARM1 ETS2 FST CDCP1 FLT1 ENPP4 SLC1A2 CARD9 N4BP2L2 LDHB FOXI1 MT4 NAALADL2 RBP7 SLC7A3 ATN1 SLC40A1 VILL AQP3 NDRG4 SH3BGRL2 LRIG1 KYNU TSEN15 IRS4 KCTD6 GLDC CDHR2 CARD10 HSPH1 HSPA8 ITIH4 DTX4 SLC9A2 PALLD BRPF3 CEMIP P2RY4 PARP3 PHOSPHO1 TLCD1 GPAM ALKBH2 NQO2 NCOR2 CRYBB2 NRP1 GALM GLRX GOLT1B FASN PEBP1 RNF182 IDO2 DYNLL2 OTUD7A SELENOO PGD WDR93 FPGS ANGPTL4 TMEM40 CYP7A1 RHOV AOC1 ESR2 ZNF516 GLI2 NSDHL MYPN AKR1C1 C3orf52 SECISBP2L HHIPL1 DAPK2 AFF4 NEDD4 PDCD4 NPM3 TRIM37 CMPK2 KCNJ8 IFI27L2 IL13RA1 ELOVL6 DHRS7 SLC16A5 KLHL42 DGAT2 CD320 CAMK1D ALPK3 NADK2 ZBTB7C HSD17B12 EDNRB VDAC1 NMNAT2 AACS GOLPH3L SFR1 EVA1B UPRT LDB2 LRRC1 RBFOX3 PPFIBP2 TNFSF10 NPTX1 BAG3 HTR6 TUBD1 SYT6 IYD PPP1R9A SKAP1 CDK9 EGFL7 MGAT3 GFPT1 TGFA CCDC148 CCDC57 ANKRD9 SCCPDH AIFM2 TM6SF2 SMOX SH3GLB2 WDR33 PDGFRB CDT1 SHROOM3 NEURL1 STT3A PTGDS TMEM37 CETP PFKL NDUFC2 SLC7A5 IGFBP2 VAT1L PTGR1 CLSTN3 PPEF1 E2F1 CEP120 ADGRL4 CHRNA5 ACTA1 ETNK2 SLC47A2 PDE1C SIM2 IL1R2 FSTL3 ZMAT5 NDUFA1 ABCC4 PXMP4 MRPL48 ST3GAL3 CCN1 ADORA3 GMPR GOLT1A EGFR LPIN1 SLC39A6 FGFR3 GADD45A PAN2 DNAJC24 SBK1 SLC7A11 CYP1A1 PRR5L PPM1E NEK6 GPNMB MRPS23 CFAP251 PON2 CPLX2 ZNF366 TGIF1 FGF19 CX3CL1 UGCG TOR3A ENPP6 ELOVL2 SCN4B CIDEC MEAK7 DBH FADS6 HSP90B1 HMGCS1 PDHX HSP90AB1 JARID2 DUSP8 FKBP10 EREG ADA ESD MAML3 PSPH INHBB NMRK2 ASNS ALS2 TIE1 DNAJC12 WIPF1 RIPK3 LACTB2 KCNK3 MAPK6 ARRDC2

Column: srep31763-s3.xls-differentially_expressed_genes-Unnamed_20
Caption: Supplementary Table S2
Genes (702): FABP7 FOSL2 NTN1 SLCO1B3 ABCG5 HELLS VPS54 DUSP3 SUCLA2 CPM F7 LGR4 KYNU ST8SIA1 PIP4K2A MST1R GRIK4 PKIG ITIH2 SLC35F2 ASCC1 SERPINB6 FGFBP1 CSF3R DOCK9 LRRC26 MCM5 CDCA7L TMIGD1 ALDH7A1 P2RY1 FGF23 GINS2 CEP20 PTGR1 CDKN2B CRACR2A ROBO2 CALCA NEK2 ELF3 LOXL2 CRISPLD2 GLRX UBN1 LRRC32 LGALS4 KLHL42 MAPK6 SLC25A17 VASH1 KDSR ANO2 PFN3 PROC DUSP10 DBNDD1 MBTD1 NR1H4 GSTO1 COQ8A FGA ACOX1 JUP FN3KRP TLL2 SRPK3 TOB1 RBFOX3 AARS1 CD99 ESD ARHGDIG RASL11B ATF4 CCL4 PPARGC1A SNTB1 ENTPD3 TBC1D2 C3orf52 KCTD15 CX3CL1 AGR2 RBBP7 FAM107A RRM2 FLVCR1 MYOZ3 NDUFC2 NEK6 STARD13 SOCS3 CFAP251 CMC1 LZTS1 CD34 TRIM35 ALPK3 LSM10 NKX6-3 WDR93 VGLL3 B4GALT6 CDK2AP1 CA6 SMPDL3A FERMT2 TM4SF18 HYAL1 TMPRSS6 FITM2 TNNT2 EDN1 CCL20 CCDC152 STT3A HECTD2 RBPMS TXNDC12 PLIN2 KIF18B KIF15 SFRP4 MOV10 ENC1 TOP2A MCM4 G6PC3 MELTF MSL1 PEX6 AQP1 TAGLN MFAP2 SHISA2 SPP2 PLEKHA6 ITIH3 S100A4 CCDC62 MT4 SLC7A4 OTUD1 TWF2 XBP1 SMARCAD1 FBLN1 ARL4C HSPB8 PLK2 ENPP4 E2F1 TM4SF1 GABRR3 OSCP1 COL6A3 CCNF HPD MBNL2 CD8A DMGDH EDA2R KCNQ1 ANXA6 NADK2 AHSG LDHB UNC80 SLC25A29 FLNB FABP4 RRBP1 THYN1 RETSAT GKAP1 ADAMTS2 TUT4 ADGRL2 F8 SLC37A2 AFAP1 GPR146 PLK1 TSPAN1 ITGB5 TIMP3 GPNMB EAF2 CPNE9 CFAP53 MCM3 HSPB1 SYT6 CCDC3 HPX PLPP7 CIRBP SALL1 MIS12 PLS1 BICRAL JARID2 EEF1G IARS1 COL6A2 CYP1A1 CPQ SPC25 CD99L2 TBC1D19 SOX6 IL34 COL1A2 PBK MAP7D2 COL4A2 CR1L SRCIN1 LGALS3 UNC93A DAB1 S100A10 MTHFR ELMO3 ALKBH2 SEMA4B PGM3 IL4I1 PHLDA2 DLGAP5 CENPK CLCN6 AMDHD1 ENPEP ECI2 IFT46 SLC26A5 NPAS2 ANKS4B SLC25A48 XPNPEP2 ARL11 KRT5 HEYL KPNA2 PPIL6 UGP2 RFX3 DSP DUSP8 NDC80 MMP7 INCENP MGP PLIN1 CRLF1 RECQL4 ADAT1 IGSF10 SEMA3A COL9A3 RNF152 BBS2 TTK CDC6 MRPS25 BRCA1 TINAG SOWAHC ADAMTS8 IYD F2RL1 PRIMA1 NQO2 ETS2 ABCG8 CAT PRC1 PCNA CFI COLEC11 MRPS6 RBP7 CDCA8 MAN2A1 MAP3K15 C5 EEF1A1 CCNA2 CCN4 PLVAP UPP1 TM6SF2 IRF5 SLC26A3 ANGEL1 AREG DEPDC1 SERPINF1 NQO1 NLRC3 BSN CMTM8 BDH1 TGM3 SELENOP TARS1 PCGF6 AJM1 TAPT1 PNP ADHFE1 MRC2 PPP1R14C ENPP2 EEF1B2 VNN1 MYOCD ATP5MC2 GM2A AK1 MAD2L1 HNF4G CREB3L2 TM6SF1 ESPL1 TXNRD1 TRAIP STYK1 FOXP4 LYZ DIO2 NSFL1C MYH7B NAALADL2 SLURP1 KIF11 SYNPO LPL HOPX KLHDC1 NEDD4 WFDC2 TGFBI ERRFI1 TPX2 SLC1A2 ELOVL2 GNG2 SACK1G TNFSF10 IDH3A SUCNR1 B3GNT7 PER2 BACH2 HTRA3 CDKN1B PACSIN2 ANXA1 RNF182 PTTG1 BTN1A1 ISYNA1 TFRC CCNB2 PSPH MYCL NFKBIZ TAF1D CDHR2 F2 DRC3 TDO2 SELENOO AIF1L CCNL2 TAGLN3 VEGFD PROKR2 CD8B GADD45A TRIM55 ADAMTS7 SYN2 CPTP TMEM52 MYO1A VILL IGSF3 FGF19 RPL39 TGFB3 CDC20 CITED2 KCTD6 MKI67 THBS2 PRR5 RORC RARB RHOV SPRY2 GEM IGF2 SERPINH1 RERGL ASNS PDP2 CHCHD2 PCNX4 S100A11 EPHA2 ACTG2 OTUD3 PRR11 FOXA1 ANLN TSPAN15 MOCOS CDK1 JADE1 BBS5 TNFRSF13B ALS2 MS4A15 COL6A1 C2 THEM5 RGMA LGI1 FPGS ALB SERPINB10 SCAF11 ADAMTSL2 MAS1 CENPA MOB2 COL12A1 GOLPH3L RABGAP1 UBE2C ENPP6 ELFN1 EGFR MLKL VWA1 MT-CO2 SLC7A9 PLAC8 PPL DPYSL3 EPCAM NPY FSCN1 LGALS1 CKS1B EVA1B ANGPT1 SDR16C5 SSTR1 DDO DYNLT1 GART EBF1 MYOM1 IGFBP2 SYTL2 VTN CCN5 PPARGC1B RNF2 DBH JUN HSD17B12 ID2 SLC6A9 C1QL1 TMEM132B BCL7A MAPK13 SH2D1A ABCG2 G0S2 FABP3 GBE1 ESR2 PPEF1 NCAPH PLAU QSOX1 RAB44 HSD17B2 CCNB3 ADRA1B CERKL GDPD2 ABHD6 CCDC80 IDO2 ALDH18A1 CYP26A1 DIDO1 ANXA2 TNIP2 GPLD1 WWP1 SOX11 DGAT2 KLF2 ELOVL7 ALDH1A1 GDPD4 PEX11A MPC1 NICOL1 SLIT3 CLUL1 SKAP2 PACRGL RFFL ARMH3 TMEM119 PPP1R9A TMEM204 CLCN4 SCN4B CRHR2 THRB AACS PRKAR2B LECT2 BCL2L14 EFEMP1 B4GALNT1 SECISBP2L F3 COL5A2 VAT1L TRDN PDE1C ASMTL SERINC2 ARL4A COL4A1 BUB1 PCK2 PER3 ST6GALNAC6 RUNDC3A SLC26A4 TXN ASIC2 PLXDC1 NUF2 ACADSB PHKA2 KIF23 PASK THY1 HEPH SERPIND1 PTH1R MELK FAM163B CHAC1 FGB PTRHD1 SPP1 DHRS11 NCMAP RGN FGG GPT2 MYPN TLCD3A ETHE1 NRSN1 ITIH4 CDCA3 STEAP4 CDHR5 NT5DC1 TCHP SMPD3 COL24A1 RGS2 APMAP BTBD19 SLC7A3 PHETA1 CXXC4 SLC12A7 TFPI SEMA3G APOH ZNF469 CENPN ADH6 LAMB3 ACOD1 BEND3 CPLX2 UCK2 SH3TC1 RNF139 MDH2 CDH4 NCS1 DAB2 CLDN1 BPHL SLC39A12 CAMKV NES FYB2 TIRAP ANXA13 EPCIP DTX3L RPS27A YTHDC1 UHRF1 GPR35 NIM1K SOWAHA CAPG SKA1 EDN2 IGFBP4 LSP1 SMC4 GLUL FNDC1 MAP3K7CL SLC47A2 NCAPH2 HHAT PRKAG2 CDK9 CDCP1 DES UGGT2 CRH NUDT6 CHST10 ESCO2 SEMA3C WRN ALPL PRELP MMD CIDEC SNRK AURKA SEMA3B BTC TBX3 CHST3 LY86 AIFM2 SLC5A9 ADAMTS12 ANKLE1 CTSE AMIGO3 RAD51 TAGLN2 NCOA1 BTG2 DNM1 DGLUCY ATN1 CYP7A1 BAG3 TLDC2 LAMP5 SH3GLB2 INHBB TES FST OLFML3 DBNDD2 MMRN2 ALAS1 NUAK2 RFT1 C8orf82 SRGN NID1 EPAS1 ETV4 PDLIM4 FABP1 ELAPOR2 CYP8B1 SEMA6D TDRD5 RIPK4 APOB

Column: srep31763-s3.xls-differentially_expressed_genes-Unnamed_33
Caption: Supplementary Table S2
Genes (1441): ANKLE1 DHRS7 ZBTB8A SLC7A2 NDRG1 ADAMTS8 KIF23 VTN HAL PLEKHH3 NADK2 EDEM1 MAN1A1 ARL4C HYOU1 SLC16A12 NEUROD1 CIDEC ACER3 LAMC1 SERPINA10 FGFRL1 PRSS35 SLC35F2 KIF13A CROT ROBO2 EPHA3 LZTS1 RCN1 PLEKHA8 SVEP1 EDA2R PTTG1 GABRR3 VIPR1 PIP4K2A BBS5 LOX ELFN1 MVD ENPP6 ACADSB PFDN4 PGR CA6 UNC80 PAPSS1 PODXL2 OTUD1 PPARG MYLK IL20RA SGPL1 SYNJ2 TBC1D2B PAH GINS2 BPHL PCYT1A S100A10 VDAC1 PPL CDH4 HMGCL TMEM106C SLC52A3 ZC3H12A FAP KLF11 BRINP2 CRP C3orf52 PSME4 SERPINF1 MAS1 PRKCD ADRA1B ITIH2 CCND1 ATIC GUCY1A1 SLC7A3 FASTKD5 FCHSD1 PAPLN CD3E SLC1A2 SDR16C5 LY6E MSC MSH4 RNF144A THNSL1 FBXL20 BATF SDCBP2 THY1 ADAM8 CSRP2 MAD2L1 EEIG1 HSPA8 GALNT1 ILDR2 SYNC MTMR9 IKZF3 IFT27 AMBP GART SERPINB6 LY86 IGDCC4 ASIC2 DTYMK SACK1G HBEGF SUFU STYK1 TRIM62 JPH1 HSPB1 PCID2 GSN PRNP ENO2 PPM1F CRLF1 KIF1A AHNAK PARP3 ERMP1 YWHAH MCOLN2 KLHL22 PLEKHG5 SIGLEC1 CCN5 KCNQ1 THYN1 FILIP1L SUCNR1 TMEM150A CALD1 PTK2 UCK2 DGAT2 CHGB DTX4 LHFPL6 HPGDS TOGARAM2 CAMK2A SIDT1 C8G LAMC2 GALNT16 TEAD3 TRIM55 ENPP2 EPCIP TJAP1 GLIS1 LAMP5 TMPRSS5 PLIN1 CD82 MTUS1 CLUL1 CD99 ARGLU1 PLP1 BMP4 TMEM204 EEPD1 MINPP1 GADD45B POPDC2 SLC26A5 KPNA6 HNF1B DCUN1D4 FBXO34 CDCA3 PPP1R1B CDCA7 PROKR2 SLC20A1 P2RY2 A2ML1 HECTD1 SNX18 VCPKMT COL12A1 SPTAN1 CKS1B CADM3 CPN1 JADE1 STT3B NCOR2 LSM10 CD44 PEX6 FBXL8 CHTF18 GNG2 PTPN14 PLA1A NDRG4 C5 FAM163B SELENOP TMEM171 MGLL ACAA1 PLS1 SRCIN1 NXN AHR THRSP PRDX4 MS4A15 MAPK13 IFT54 VGLL3 ECI2 CTNNB1 ATP7B HSPH1 ADGRL2 MBTD1 FGF19 CRAT NT5DC1 ADH6 HKDC1 MYPN IL11RA TRAF4 JUN ICA1 PSMD5 CAPG RHOV CYP1A1 AGXT2 SLC25A29 PDLIM4 KLHL42 HBB CDKN1B TOB1 PRELP MAP1LC3B NPY DENND2D ALDH6A1 MCCC1 SERPINE2 SYTL4 BTC ANKS4B B4GALT2 SHROOM3 MAP3K7CL NCMAP H1-0 HPX SIRT1 UNC93A RAB28 DVL1 LAD1 NPEPL1 RIPK4 SLC7A11 MTHFD1 PHLDA2 C8B SLC35D1 MVP ARL10 PCGF6 PRR5 GMPR ARHGDIG BAG3 MUC13 FBLN5 CGGBP1 CETN1 TSPAN15 CX3CL1 TUBD1 CDC42BPA CERKL TMTC1 NRG2 GAL3ST4 ELOVL7 PASK CREB3L2 ANXA7 DUSP8 SLCO2B1 MXRA7 RORC EVA1B PXDNL ADAMTS12 DTX3L B4GALNT1 HYAL1 PRRG1 SALL1 BACH2 CPT1A NECAP1 KIF15 LYZ NELL2 NUDT6 TMPRSS6 PATL2 ANXA1 RGS7BP SLC5A9 KCTD17 CFI MYO1A PEX13 KIAA1143 TUBA3E FLOT2 ACOT7 CYP1B1 IL4I1 NR3C1 HSPA1A RPL10A FOXP1 CPLX2 LMNB1 SCG3 DAB2 PAG1 HYI ENC1 LIMK2 FABP1 SERPINH1 GOLPH3L F10 ANTKMT PLA2G12A AREG SLC39A9 RFLNB DDO ATG14 NSUN3 JUP TSC22D3 TLCD3A GADD45A NPTX1 SELENOO ANGEL1 PSPH RFC2 HABP2 ITIH3 GC MED28 CLDN1 LRP4 NMNAT2 CYP2D6 GDPD1 ADAMTS7 CORO2B PAICS IGSF10 PPIL6 F8 MARCKSL1 APOH NAB1 RNH1 CNTN3 SNX10 LGALS3 SYS1 SELENBP1 VEGFD STT3A NCS1 OLFML2B SLCO2A1 LURAP1 LGI1 ACSL1 GM2A PICALM PANX2 TLCD1 CAV1 CR1L PLPP7 ANGPTL4 MEX3D PRC1 DACT1 TES PRR11 C6orf132 PGM3 LRRC3B C8orf82 DNAJB9 ELAPOR2 CYP2U1 OSBPL3 SHF COL4A1 SYN2 ENPEP SMIM10 SOX5 FST HMGA2 HTR1B PHYHD1 ETFRF1 TFRC TLL2 ADAMTS10 ABCB9 FZD2 PDGFRL IGFBP4 DUSP10 ZFAND5 NAALADL2 B3GNT7 CNIH3 KIF11 COL6A1 TMEM94 COL5A2 RBP4 SPARC F13B HOPX GDPD5 PRKAR2B GDPD2 KCTD15 LACTB2 SNRK DRC3 USP44 DOK5 GTPBP6 MSANTD1 CEMIP SLC25A17 MTR THEM5 PRKCI IDH3A IGSF3 MTHFS GKAP1 HEPH TIGD3 EPB41L1 MYH9 EBF1 DBNDD2 DIDO1 SIX4 DNAJA4 RNLS SLC27A1 TMEM119 ITGB5 PDGFRA COL4A2 STARD13 PPAT MN1 FETUB UAP1 VWA2 HERC3 CCDC57 ENTREP2 CTSE NALF2 RECQL4 EYA2 E2F1 ISYNA1 FABP3 UBE2J1 ODAD4 COL6A3 ESPL1 RFFL ADAMTSL2 PROZ NDC80 GPLD1 SH2D1A NLN CNGB1 TMEM86A CD80 ANXA6 BICC1 ANLN NES EPB41L5 NADSYN1 TCP11L2 RGS10 FABP4 GOLGB1 TLL1 NFKBIE ITGB3 HUNK GYS2 NELFCD CHST3 CREBL2 INPP5B DAAM2 COL1A2 CCNA2 CST7 FN3KRP CPNE9 LTBP1 DHX57 KIFC3 FGB DSG2 TRAF1 IDH1 BEND3 NQO1 SNTB1 NCOA3 WDR93 WIPF3 SERPINF2 GLIPR2 CDK1 HHIPL2 GAS2 NEDD4 CCDC3 TPMT SLC16A3 ARRDC2 MT-CYB SPINK7 CYP4V2 DHX37 MGAT4C MON2 PLK1 SAMHD1 CDC20 TNFRSF11B TP53I11 CPXM2 CDHR5 HELLS RGN LAMB2 CPQ GPNMB STEAP4 TDO2 ESR2 F9 DPY19L3 HDAC9 CPN2 PPP4R1 HSD3B2 MDH1 ANKRD13C A1CF RIPK3 CD9 MFAP2 SLC45A3 TPM1 CYP7B1 APLNR SLC39A14 TIMP2 ALDH1A1 SLC6A9 DENND4A IQSEC3 MYH7B TESK2 UBTD1 TBC1D19 SLC27A5 AGL XPNPEP2 CIRBP DMGDH SEMA6D LPIN2 CDK2AP1 CH25H CSF3 AGPAT3 CUL4A MRC2 HSPB8 SIK2 IP6K2 F2 ATP6V0C DYNC2I2 SLC12A7 VAT1L MYRF CPM FAH CDH11 S100A13 CTSK HECTD2 BCL2L15 MFNG ST8SIA5 TCTN2 NAPEPLD PLAAT1 CREB3L1 FLNB CCDC34 PRPS2 TRDN PRIMA1 LITAF MAML3 CCNB3 YAF2 C8A HAP1 AJM1 ST7 C6 TAGLN SCARA3 ATL2 NUDT7 CNTFR PRR5L RUFY2 CKB PPIP5K2 ECHDC3 AURKA OLFML3 MLPH LRRC26 OGG1 GMNN EXPH5 MAFF VAV3 FBXO9 ORC5 MAF WDR11 CCDC62 QTMAN HAO1 SLC39A12 THBS4 TGFBR3 PPARGC1A DCBLD1 CLC HIC2 SNX14 TRAIP TBC1D2 FHL1 EPAS1 CDC25A EGFR NTN1 IRS4 FLVCR1 SMC4 DKK3 SKAP2 SH3BGRL2 TGFB2 PLVAP PLAC8 KDELR3 P2RY1 ODC1 TEK MAP3K15 LRATD2 TNK2 PHKA2 ABCG5 SFRP4 ICOSLG KDR LPL BUB1 ETV4 TLN2 KRT14 SPC25 NFKBIZ ZCCHC4 KCNT2 WLS TBX3 STXBP6 ERRFI1 SLC47A2 ZNF469 KNG1 FGFR1 GLIS3 AP1S3 PPEF1 UCKL1 APMAP GNB1 SLC7A4 CSRP1 CETP TSTD1 MOCOS FPGS TLCD4 S100A4 CCL1 MDH2 PLEKHN1 MTSS1 ADGRL4 PFAS ANO1 TF NANS NUDT12 NOX1 MAPK6 SLC6A2 ZDHHC3 SFXN2 KIF18B F5 ENPP3 CACNG3 CS TM4SF18 MMP15 KPNA2 SPON2 AQP3 ADORA3 PIKFYVE ZHX3 SOCS2 CUTC IGFBP5 SLC22A23 ATP6V0D2 TTK SH3PXD2A AOC1 PDIA4 TOP2A ERLIN1 PHGDH TRIM35 RNF144B HPD ADSL TWSG1 MICALL2 KDSR PTPRO ENTPD3 E2F2 CDK9 FBN1 SH3GLB2 KCNJ8 RAB26 PPFIBP2 NICOL1 PACRGL CRYL1 CDKN2B ACKR3 RNF208 MBNL2 CCL4 MIB2 SUB1 DLL4 NDE1 RCAN1 GPR180 NCAPH FARP1 DNAJC12 MKI67 G0S2 SOD3 SNAI2 SAYSD1 CENPE DCXR HACL1 RPRML PER3 CTHRC1 CDX2 KIFAP3 PLEKHA6 LOXL2 DYNLT1 DRAXIN MYOZ3 SHE PDXK ZFYVE19 PGD HERC1 GLYCTK ARMH3 SLC25A16 FILIP1 MOGAT1 INCENP PTH1R PRKAG2 VWA1 TBC1D15 PGRMC2 MDM4 COL6A2 RARRES2 CA4 FOSL2 HK2 RBFOX3 CRACR2A CARS2 PER2 WNT5B NEK6 CTNND2 ABHD17B HIPK3 RAB40B FGFBP1 SERPINC1 LYVE1 CTNNA3 COG2 RBBP7 RHOBTB2 AR G6PC2 NPAS2 CHST10 PCK2 DBH GSTT1 SLC25A6 SKP1 METTL21C ELF3 ABI3BP NBL1 LRRC32 BBS2 BTBD19 RBP7 CD34 DHX29 RAMP1 ATN1 AKR1C1 P3H3 AGR2 FKBP8 NUDT15 TDRD5 NRAS HSD17B12 IFRD1 ELL2 PDZK1IP1 FDX1 SCIN ATL1 CALCA BICD2 ENPP4 B3GNT9 SLCO1B3 PRPSAP2 ATP1A1 SLC7A9 SLC12A4 PFKM ALPK3 UBE2C NTMT1 RRM2 PLXNB1 LGALS13 GNG12 FZD1 CCNL1 SLC26A9 SLC41A3 KLHDC1 THBS2 CYP7A1 ANXA2 RUNDC3A SRGN ALAS1 TMEM132B DUT SCD PLEKHG4 SNTA1 LRATD1 FSTL1 AK3 TAPT1 C2 HSP90B1 ABCC8 RGS2 TMEM200B THBS1 RAD51 COL18A1 COL24A1 SLC2A3 FERMT2 ELOVL2 CRH TBCA CCDC148 RGS12 PDIA5 KLF5 YTHDC1 LGR4 DES SRSF11 SH3BP2 CCN1 SEMA3B PAK3 SLC9A6 KCNMA1 HES6 TUBB MYL9 FSTL3 GPR146 LLGL1 PYGO1 MELK HTRA3 SLC13A3 LDHB MCM5 SYNPO TUBB6 SPR TSPAN8 MASP2 WWP1 MAP2K6 ADAM11 RMDN2 TSPO2 SFXN4 S100A11 CHRM4 BIRC6 IL2RA MBL2 DENND5B CEP20 BCO1 RBPMS CEP120 NCOA1 BICRAL IFT172 USH1C XBP1 ESD DISP1 DUSP14 CENPK SERPINA1 NUF2 ACSBG2 ABHD5 TPX2 RPUSD1 DSP ATP13A3 B4GALT6 SIGMAR1 GGT5 TNNT2 TMEM52 SCN4B CCNB2 MCM4 SPON1 TGM3 FHL3 JAG1 ATG2B KLB AMOT EPHA1 PLIN2 PDLIM7 SLC67A1 ARMC9 ELOVL5 BCL2L14 FMN1 SARDH TNFSF10 MMP2 MCF2L UHRF1 CKAP4 NBR1 EPCAM IST1 SLIT3 DEPDC1 AK1 ACTG2 ARPC1A SLC38A4 PKM NAV1 TPRA1 SGTB ST6GAL1 KYNU IL18 PARS2 ACTN1 EVI2B KCNJ11 P4HB LAMA4 SESTD1 SLC6A14 SLC41A1 ADAMTS2 ABCG2 CDCA7L FNDC1 KLF12 ITIH4 SPOCK2 VMO1 LIMS1 YES1 PAQR5 ALPL TRIM47 F2R PDE3B HIVEP3 RTN1 TNFRSF19 ESCO2 CYB561 CHORDC1 DDAH1 FA2H RNF138 EDN2 LRRC1 FYB2 FAT1 PID1 HPGD RNF2 MSLN HHIPL1 MYO1E NID1 MATK IL34 MRPL20 SERPING1 ALB TM6SF2 KMO CRISPLD1 MAN2A1 DHODH IGFBP2 AUH ZNF385B SYTL2 GIPC2 FABP7 CYP26A1 ADK FAM174B SLC16A7 BDH1 B3GNT4 B4GALNT3 METTL24 SEMA4B LGR5 DDC ANXA4 EFEMP1 CD276 RNF139 SMAD1 CILK1 BLTP3B EHF GSE1 CARMIL1 FGG LGALS1 IL22RA1 PIEZO1 LSP1 PROS1 BRD2 PLOD1 JPT1 F7 NANOS1 PDE8A CRY1 CCN4 SOX11 IGF2 WRN SPP2 FAM110B CRHR2 EVI5 CD8B PPARA LYST GNPNAT1 CIDEA KLHL8 SPP1 SLC2A6 STARD10 LPGAT1 NFKB2 SLC25A24 TMEM139 SLC38A3 SMPD3 AQP11 RPS27 BRPF3 CERT1 EPHA2 BOP1 AP5M1 LAMB3 ABCG8 RHOD HSD17B2 CENPA RABAC1 RBM44 MC5R FGF23 ASRGL1 ENTREP1 ADGRF5 MMD COLEC11 TTPA AMDHD1 HEYL UGCG AASDHPPT CCDC152 PACSIN2 MYO1D PPP2R2B GREM2 OXR1 SLC68A1 KIF21A MEAK7 TSPAN1 UPP1 AMY2A UBXN7 FLT1 DHX58 IDO2 TIA1 NDRG3 PLK3 CCNG2 GDPD4 NDST1 SLC9A2 BUB1B UBE2L6 ARL2BP PSEN1 PSMA1 EGR1 HYCC2 LARP4 DYSF TUT4 DPYSL3 ASPN MBLAC2 RGS8 HOGA1 ATOSB RAB5A NSFL1C MT4 SHC2 OTUD3 PDGFA FKBP1B CXXC4 COQ10B SLC25A25 MANBA TALDO1 HERPUD2 RBBP8 GABBR2 AEN CDHR2 ECE1 TBC1D8 NDEL1 SLC33A1 OTOP3 AGMO TWF2 CDCA8 QSOX1 MIS12 AKAP12 TGFB3 ACOD1 C1S ST6GALNAC2 CAT GGH BACE2 SLC16A5 PARM1 LUM IGF1 LRIG1 VILL MAEL KIAA0319L MMP23B LYSMD3 ETNPPL CLRN3 CAPN7 AHSG CMTM8 NECTIN1 PRKAA1 ACSM3 SETD3 COL9A3 MYOCD SIDT2 AIFM2 DHRS3 SLC39A8 PDGFD HMGCS1 SLC22A4 F3 ABHD6 SPDL1 MEF2C DLGAP5 PHACTR2 TMEM65 MANSC1 APOB SORD CDO1 PHETA1 PROC CDCP1 ADAM23 GCLC MGP VTCN1 TBCCD1 PDLIM3 NPM3 ADAM33 PLK2 RASL11B SERPIND1 GBE1 HAO2 SHPK ARHGEF28 ANO5 ADAMTS13 TAGLN2 TXNDC11 IL2RG ZBTB42 CASP3 MCM6 AACS SELENOI SRPK3 SEMA3A FGA UGGT2 C1QL1 IGFBP3 INHBB ST6GALNAC6 NR1H4 XCL1 PPP1R14D FNIP2 F2RL2 TMEM37 ITM2C PGK1 IGSF5 MAST3 SUCLA2 LPIN1 TM4SF4 SHMT1 CDC6 ZFHX3 ANXA13 WNT16 SLC25A28 COP1 DCDC2 MCM3 HGFAC ZNF366 FOXN3 FOXN2 TTC39A DIPK1B CENPN GZMM MMP7 PXDC1 CD36 SERINC2 SKA1 ACBD5 ERN2 ZFYVE1 CYP8B1 PTRHD1 AFAP1L2 WNK2 COASY SLC37A2 P4HA2 TINAG DERL2 EREG ARL11 GRTP1 PBK BSN D2HGDH RARB FAM177A1 DGLUCY NAMPT ABHD17A SYT6 MSMB GLUL CCDC80 KIF3C TUBB4B FADS6 CCL20
